Paper: PMC3692554
Gene lists read by software from the paper's tables and supplementary files (Rummagene). Names were converted to human gene symbols, whatever the organism studied; row order is not kept.

Column: pone.0066927.s002.docx-0-Genes
Caption: spanning oligonucleotide primers were designed using the Primer Express software version 2.0 (Applied Biosystems), (**Table S1**)  Primer sequences used in PCR reactions. (DOCX)  Click here for additional data file
Genes (27): NDNF RORC VLDLR GALNT5 TIMP1 NOX4 VAT1L HCN1 RPH3A POMC ITGAV SSTR2 ITPR2 MBNL3 MMP16 MSN GAPDH KCNIP3 PDK1 NDRG1 TMEM47 DOK6 WFDC1 CDH1 SLC24A2 SEMA5A CTTNBP2
